Paper: PMC9617792
Gene lists read by software from the paper's tables and supplementary files (Rummagene). Names were converted to human gene symbols, whatever the organism studied; row order is not kept.

Column: v1.xml-Table_1-Target_protein
Genes (6): SNIP1, ATG2B, SOCS1, IRGM, BTG1, ADORA3
